Paper: PMC4928275
Source: Rummagene, which extracts columns of genes from supplementary tables. Genes are given as human symbols even where the study used another organism, and not in the table's order.

Column: 12970_2016_Article_137.nxml--Unnamed_0
Caption: hourly changes following HFM consumption for three of the more commonly assessed cytokines (IL-6, IL-**4**)  Postprandial inflammatory dataIL-1raFasting (pg/mL)Peak (pg/mL)Time to peak (hours)IL-4IL-5IL-6IL-10TNF-α
Genes (5): IL10, IL1RN, IL4, IL5, IL6
